Gene lists read by software from the paper's tables and supplementary files (Rummagene). Names were converted to human gene symbols, whatever the organism studied; row order is not kept.

Genes (9): SYT7, PDXDC1, BEST1, AHNAK, FADS1, FADS3, DAGLA, INCENP, FTH1
Column: mmc1.docx-2-Gene

Paper: PMC7804604
